Source: Rummagene, which extracts columns of genes from supplementary tables. Genes are given as human symbols even where the study used another organism, and not in the table's order.

Genes (12): ABO AOC1 IGL KRT79 MAP1LC3A MSLN REEP1 SYCP2L TACSTD2 TMEM176A TMEM176B UNC5B
Column: 41467_2020_Article_18716.nxml--Gene_name
Caption: Transcriptome-wide application of MR-link to these eQTL datasets identified **2**  MR-link results using BIOS blood eQTLsIGLC5KB-1460A1.5ABOUNC5BTMEM176BREEP1KRT79IGLC6MAP1LC3AAOC1IGLV4-69SYCP2LC10orf10/DEPP1TMEM176ARP11-18H21.1TACSTD2MSLNIGLVI-70

Paper: PMC7530717
